Source: Rummagene, which extracts columns of genes from supplementary tables. Genes are given as human symbols even where the study used another organism, and not in the table's order.

Genes (401): ABCB1, ABHD12, ABLIM3, ADK, AHDC1, AIF1L, ALCAM, ALDH1A2, ANGPTL8, ANKMY2, ANKRD31, ANP32B, ANP32E, APLP2, APOA1, APOA2, APOA5, ARF3, ARHGAP29, ARID2, ARL2BP, ARVCF, ASCC1, ATG4B, ATP2C1, ATP5F1E, ATP6V0C, BCAM, BLMH, BRD9, BRI3BP, BTF3L4, BTRC, BZW1, C11orf98, C6orf120, CADM1, CADPS2, CALCOCO2, CALM2, CALU, CAPNS1, CAVIN2, CBFB, CCDC25, CCNA2, CCNB2, CD320, CD36, CD47, CD63, CD99, CDCA2, CDCA8, CEBPA, CEBPG, CHPF, CHPT1, CLEC3B, CNEP1R1, CNN2, COL18A1, COMP, COMTD1, COX6C, CPLX2, CPN2, CPT1A, CPVL, CREB3L4, CRIM1, CRIP1, CRISPLD2, CRLS1, CRYM, CTDNEP1, CTSC, CTSV, CYCS, CYP11B2, CYP19A1, DAP, DCAF5, DCDC2, DCPH1, DDO, DERL2, DGCR2, DHRS13, DLK1, DOT1L, DSC2, DTD2, EBP, ECD, EEF1E1, EIF1, EIF1AD, ELOVL1, ENO3, ENTPD5, ETNK1, EXOSC6, FADS2, FAM117B, FAM3A, FASTKD1, FBLN1, FBXL6, FGFR3, FGFR4, FGL1, FXN, GALNS, GBP2, GCH1, GET1, GGH, GJB1, GOLGA7, GOLPH3, GPALPP1, GPAT3, GPCPD1, GPRC5C, GSTA2, GSTM3, GSTM4, GUCY1A1, HAT1, HAUS4, HEXB, HGFAC, HMGB1, HMGB2, HMGCL, HOGA1, HP, HSDL1, HSDL2, HYPK, ICAM1, ICAM5, IFFO2, IFI30, IFITM3, IFNGR1, IFT25, IL13RA1, IL6ST, INCENP, IREB2, ITFG1, ITM2B, ITM2C, KCTD15, KIF18B, KIF22, KIF5A, KIFC1, KLHL12, KLHL25, KLHL34, KMT2C, KNG1, KPNA4, KRT19, KRT23, KRT79, KRT8, LAMTOR1, LAPTM4A, LCORL, LDHA, LGMN, LIPA, LRCH3, LRIF1, LRP10, LRRC8A, LYRM1, MAN2A2, MAPK1IP1L, MAPRE1, MAPT, MARCHF6, MARCKS, MCFD2, MCUB, MFSD11, MGRN1, MID1, MIS18BP1, MND1, MPZL2, MRPS12, MTG1, MTPN, MYO19, MYO3A, NAGK, NAGLU, NASP, NAT8, NCOA4, NDFIP2, NDST1, NENF, NHP2, NIPA1, NKD1, NMI, NMNAT3, NMT2, NOP53, NR2F6, NRIP1, NUCB2, NUCKS1, NUDT1, NUDT17, OTUD7B, PAIP1, PALM2AKAP2, PAM16, PARP4, PCIF1, PDCD4, PEG10, PF4V1, PFDN2, PFDN4, PFDN6, PI4K2B, PIAS1, PIGB, PIMREG, PKD1, PLCH1, PLCXD1, PLPP3, PLTP, POLN, POLRMT, POM121C, POU2F1, PPCS, PPIC, PPIL6, PPL, PPP1R14B, PPP3R1, PPP6R3, PPT1, PRDM12, PRKAR1A, PRMT7, PRNP, PRRC1, PRSS37, PSAP, PSME1, PSME3, PTMA, PTMS, PTP4A2, PTTG1IP, PUSL1, PYCARD, QNG1, RABGAP1L, RAD51, RANBP10, RARRES2, RBM12B, RCN1, RHBDF2, RHOB, RIN2, RIOK3, RMDN3, RNASET2, RNF128, RNF149, RNF17, RNPEP, RPL36A, RPS29, RPS7, RRM2, RRS1, RSAD1, RWDD1, RYR2, RYR3, SAA4, SACM1L, SALL1, SCPEP1, SEMA7A, SENP3, SERINC1, SERINC3, SERINC5, SERPINA1, SERPINC1, SERPINF2, SESTD1, SET, SFXN5, SGK2, SGPP1, SIKE1, SLC12A4, SLC16A1, SLC16A6, SLC2A2, SLC35F5, SLC39A14, SLC39A3, SLC39A4, SLC43A1, SLC43A2, SLC48A1, SMCO4, SMDT1, SMIM15, SMIM20, SMTN, SNX17, SORT1, SOX13, SOX18, SPRY4, SQSTM1, SREBF2, SRF, SRSF4, STIP1, STK11IP, STMN1, STMN3, STOM, STX8, SUMO3, SUPT3H, SYF2, TAF3, TAMM41, TASP1, TAX1BP1, TBC1D2B, TBCA, TENT5C, TFRC, TGFBI, THUMPD1, TIPE1, TLCD3A, TM4SF1, TM7SF2, TMA7, TMEM106A, TMEM106B, TMEM181, TMEM192, TMEM222, TNFRSF10B, TNFRSF19, TNFRSF21, TNPO2, TOR3A, TPD52, TPX2, TRPA1, TRPV2, TSPAN3, TSPAN6, TTC38, TUBB2B, TUBGCP6, UBE2N, UBE3D, UBN1, UQCC3, UQCRQ, USP33, VANGL1, VASN, VTN, WIPI1, WNT10B, YWHAB, YWHAQ, ZC3H13, ZCWPW1, ZFAND6, ZFP64, ZNF148, ZNF189, ZNF800
Column: mmc1.xlsx-differentially_expressed_protei-Gene_Name

Genes (21): APOA1, APOA2, CADM1, CAPNS1, CDK1, CPT1A, CYCS, HMGB1, ICAM1, KRT8, LGMN, LIPA, NCOA4, PLK1, PLTP, PRNP, RRM2, SERPINC1, TUBB2B, YWHAB, YWHAQ
Column: mmc3.xlsx-Sheet2-Unnamed_1; mmc4.xlsx-Sheet1-Unnamed_1

Paper: PMC11024620
